Paper: PMC4438354
Source: Rummagene, which extracts columns of genes from supplementary tables. Genes are given as human symbols even where the study used another organism, and not in the table's order.

Column: sann46_597.nxml--Gene_symbol
Caption: been a target for IA association studies (and has subsequently been detected in GWAS) (**Table III**)  Most significant associations from genome-wide association studiesCasesCDKN2B-AS1 (ANRIL)CNNM2EDNRAFGD6RRBP1SOX17STARD13
Genes (6): SOX17, RRBP1, CNNM2, EDNRA, STARD13, FGD6
